Paper: PMC10073410
Gene lists read by software from the paper's tables and supplementary files (Rummagene). Names were converted to human gene symbols, whatever the organism studied; row order is not kept.

Column: mmc4.csv--Unnamed_1
Caption: of tissue, we graphed (Figures 2H–2K) normalized gene expression values grouped by gene sets (**Table S3**)  Table S3. Target group assignments for genes used to generate enrichment plots shown in Figure 2The median Z score for all genes present in each group was used to generate the bubble plots in Figure 2
Genes (1055): A2M ABL1 ACSF3 ACTA2 ACTB ACTR3B ACVR2A ACY1 ADA ADAM12 ADGRE5 ADM AKAP1 AKT1 AKT2 AKT3 ALCAM ALDOA AMH ANKRD28 ANP32B ANXA1 APC APH1B API5 APOC2 APOL6 APP AREG ARID1A ARID1B ARID2 ARNT ARNT2 ASL ASNS ASXL1 ATF1 ATF2 ATF3 ATG12 ATG16L1 ATG5 ATG7 ATM ATOX1 ATP2A2 ATP5F1D ATP5ME ATR ATRX AXIN1 AXIN2 AXL B2M BAD BAGE BAIAP3 BAP1 BATF BATF3 BAX BBS1 BCAT1 BCL2 BCL2A1 BCL2L1 BCL6 BCOR BID BIRC3 BLK BLNK BLVRA BMI1 BMP2 BMP4 BMP5 BNIP3 BNIP3L BRD2 BRD3 BRD4 BRD7 BST2 BTK BTLA C1QA C1QB C1QBP C1R C1S C2 C3 C4B C4BPA C7 CACNA1C CACNA1D CACNA2D1 CACNA2D2 CACNG4 CAPN2 CARD11 CASP1 CASP10 CASP3 CASP7 CASP8 CBL CCL13 CCL15 CCL18 CCL19 CCL2 CCL21 CCL4 CCL5 CCNA2 CCND1 CCND2 CCND3 CCR1 CCR4 CCR5 CCR6 CCR7 CD14 CD163 CD164 CD19 CD2 CD200 CD209 CD22 CD24 CD247 CD27 CD276 CD300A CD34 CD36 CD37 CD38 CD3D CD3E CD4 CD40 CD44 CD46 CD47 CD48 CD5 CD53 CD55 CD58 CD59 CD6 CD63 CD68 CD69 CD7 CD70 CD74 CD79A CD79B CD80 CD81 CD83 CD84 CD86 CD9 CD96 CD99 CDC25B CDH1 CDH5 CDK2 CDK6 CDKN1A CDKN1B CDKN1C CEACAM6 CEBPA CEBPB CFB CFD CFI CGAS CHIT1 CHUK CIC CKLF CLEC14A CLEC4A CLEC7A CLU CMKLR1 CMTM4 CMTM6 CNOT2 COL1A1 COL1A2 COL3A1 COL4A3 COL5A1 COL5A2 COL6A3 COL6A6 COLEC12 COMP COX4I1 COX5B COX6A1 COX6B1 CPSF7 CR1 CR2 CRABP2 CREB1 CREB3L1 CREB5 CREBBP CSF1 CSF1R CSF2RB CSF3R CST2 CTLA4 CTNNB1 CTSH CTSL CTSS CTSW CUL1 CX3CL1 CXADR CXCL1 CXCL10 CXCL11 CXCL12 CXCL13 CXCL14 CXCL16 CXCL2 CXCL9 CXCR4 CXCR5 CXXC5 CYBB CYFIP2 CYLD DAB2 DAXX DDB2 DDIT3 DDIT4 DEPTOR DGLUCY DIPK2B DLL4 DMBT1 DNMT1 DNMT3A DOCK9 DPP4 DSP DST DTX3 DTX3L DTX4 DUOX1 DUSP1 DUSP10 DUSP2 DUSP5 DUSP6 DUSP8 E2F3 E2F4 ECSIT EDN1 EFNA1 EGFR EGR1 EGR2 EIF2AK2 EIF4EBP1 EIF5AL1 ELMO1 ELOB ENDOG ENG ENO1 ENTPD1 EP300 EPCAM EPM2AIP1 ERBB2 ERCC2 ERCC3 ERG ERO1A ETS1 ETS2 ETV1 EWSR1 EZH2 F13A1 FADD FANCA FANCF FANCG FANCL FAP FAS FBP1 FBXW7 FCER1G FCER2 FCGR1A FCGRT FCN1 FCRL2 FGF11 FGFR1 FGFR2 FH FLNA FLNB FLNC FLT1 FLT3LG FN1 FOS FPR3 FSTL3 FUBP1 FUT8 FYN FZD1 FZD4 FZD6 FZD7 G6PD GABPA GADD45A GADD45B GAS1 GATA2 GATA3 GBP1 GBP2 GBP4 GDF15 GIMAP4 GIMAP6 GLI3 GLS GLUD1 GMIP GNA11 GNAQ GNAS GNG12 GNLY GOT2 GPI GPSM3 GPT GPX1 GPX4 GRB2 GSK3B GTF3C1 GZMA GZMK H3-3A H3-5 H3C10 H3C2 H3C8 HAVCR2 HCK HDAC1 HDAC10 HDAC2 HDAC3 HDAC4 HDAC5 HELLS HES1 HEY1 HGF HHEX HHIP HIF1A HK1 HK2 HLA-A HLA-B HLA-C HLA-DMA HLA-DMB HLA-DOA HLA-DOB HLA-DPA1 HLA-DPB1 HLA-DQA1 HLA-DQA2 HLA-DQB1 HLA-DRA HLA-DRB3 HLA-DRB4 HLA-DRB5 HLA-E HLA-F HLA-G HMGA1 HMGB1 HPGD HSP90B1 HSPA1A HSPA6 HSPB1 ICAM1 ICAM2 ICAM3 ICAM4 ICOS ICOSLG ID1 ID2 IDH1 IDH2 IDO1 IER3 IFI16 IFI27 IFI35 IFI6 IFIH1 IFIT3 IFITM1 IFITM2 IFNA1 IFNA2 IFNAR1 IFNAR2 IFNGR1 IFNGR2 IFNL2 IGF1R IGF2R IGFBP3 IGLL1 IKBKB IKBKE IKBKG IL10RA IL11RA IL12RB1 IL13RA1 IL15RA IL16 IL17RA IL18 IL18R1 IL18RAP IL1R1 IL20RA IL21R IL2RA IL2RB IL2RG IL32 IL33 IL33R IL3RA IL4R IL6 IL6R IL6ST IL7R ILF3 INHBB INPP5D IRAK1 IRAK2 IRAK3 IRAK4 IRF1 IRF2 IRF3 IRF4 IRF7 IRF8 IRF9 ISG15 ITCH ITGA1 ITGA2 ITGA3 ITGA4 ITGA5 ITGA8 ITGAL ITGAM ITGAV ITGAX ITGB1 ITGB2 ITGB4 ITGB6 ITGB7 ITK ITPK1 JADE1 JAK1 JAK2 JAK3 JAM3 JAML JUN JUNB JUP KAT2B KDM5C KDR KLF4 KLRG1 KLRK1 KMT2C KMT2D KRAS KRT10 KRT14 KRT17 KRT18 KRT19 KRT5 KRT7 LAIR1 LAIR2 LAMA3 LAMA5 LAMB3 LAMC2 LAMP1 LAMP3 LAT LCK LCP1 LDHB LEF1 LFNG LGALS3 LGALS9 LIF LILRA4 LILRB1 LILRB2 LILRB3 LILRB4 LOXL2 LRP1 LTB LTBP1 LTBR LTF LY6E LY86 LY9 LY96 LYN LYZ MAF MAGEA12 MAGEA4 MAML2 MAP2K1 MAP2K2 MAP2K4 MAP3K1 MAP3K12 MAP3K13 MAP3K14 MAP3K20 MAP3K5 MAP3K7 MAP3K8 MAP4K2 MAPK1 MAPK10 MAPK14 MAPK3 MAPK8 MAPK9 MAPKAPK2 MARCO MAVS MBNL1 MCAM MCL1 MCM5 MCM7 MDC1 MDM2 MDM4 ME2 MECOM MED12 MET MFGE8 MFNG MIA MIB1 MICA MIF MLH1 MLPH MME MMP7 MMP9 MMRN2 MNAT1 MR1 MRC1 MRE11 MRM2 MS4A1 MS4A6A MSH2 MSH6 MSR1 MSRB2 MST1R MTF1 MTF2 MTOR MUC1 MUC4 MX1 MXI1 MYC MYCT1 MYD88 NANOG NASP NAT1 NBN NCF4 NCOR1 NCOR2 NDUFA1 NDUFA11 NDUFA12 NDUFA13 NDUFA2 NDUFA3 NDUFA6 NDUFA7 NDUFB1 NDUFB10 NDUFB11 NDUFB4 NDUFB7 NDUFB8 NDUFS7 NDUFS8 NECTIN1 NECTIN2 NEIL1 NF1 NF2 NFAM1 NFATC1 NFATC2 NFATC3 NFE2L2 NFKB1 NFKB2 NFKBIA NFKBIE NFKBIZ NKG7 NKX2-1 NLRC5 NOD1 NOTCH1 NOTCH2 NOTCH3 NPM1 NR4A1 NRAS NRP1 NSD1 NSD2 NSD3 NUMBL NUP107 OAS1 OAS2 OAS3 OAT OLFML2B OPN3 OSM P2RY13 P4HA1 P4HA2 PARP12 PARP4 PARP9 PAX5 PBRM1 PBX1 PCK2 PCNA PDCD1 PDGFA PDGFB PDGFRA PDGFRB PDK1 PEBP1 PECAM1 PFKFB3 PGM2 PGPEP1 PIK3CB PIK3CD PIK3CG PIK3R1 PIK3R2 PIK3R5 PIM1 PKM PLA2G4C PLA2G4F PLA2G6 PLAT PLAU PLCG2 PLOD2 PML POLD4 POLR2A POLR2D POLR2H POU2AF1 POU2F2 PPL PPP2CB PPP2R1A PPP3CA PPP3CB PPP3CC PPP3R1 PRDM1 PRDX5 PRF1 PRKACA PRKACB PRKAR1B PRKAR2A PRKCB PRKCD PRKDC PSEN1 PSMB10 PSMB2 PSMB5 PSMB7 PSMB8 PSMB9 PSMC4 PSMD7 PTCRA PTEN PTGER4 PTGS2 PTPN11 PTPN5 PTPRC PTTG1 PTTG2 PURA PVRIG PYCARD RAB7A RAC1 RAC2 RAC3 RAD21 RAD50 RAD51C RAD52 RAF1 RANBP2 RASA4 RASGRF1 RASGRP1 RASGRP2 RB1 RBL2 RBP4 RBX1 REL RELA RELB REPS1 RET RFC3 RFC4 RGMB RHOA RHOB RICTOR RIGI RIMKLB RIPK1 RIPK2 RIPK3 RNLS ROBO4 ROCK1 ROPN1 RORA RORC RPL23 RPL7A RPLP0 RPS27A RPS6 RPS6KA5 RPS6KB1 RPTOR RRAD RRAS2 RRM2 RSAD2 RUNX1 RUNX1T1 RUNX3 RYBP S100A8 S100A9 S100B SAA1 SAMD9 SAMSN1 SBNO2 SDHA SELE SELENOK SELL SELP SELPLG SERINC1 SERINC3 SERINC5 SERPINA1 SERPING1 SERPINH1 SETBP1 SETD2 SF3B1 SFN SFRP2 SFRP4 SFXN1 SGK1 SH2B2 SH2D1A SHC1 SHC2 SIGIRR SIGLEC1 SIN3A SIRPA SIRPB2 SIRT4 SKP1 SKP2 SLAMF1 SLAMF6 SLAMF7 SLC11A1 SLC16A1 SLC16A2 SLC1A5 SLC25A1 SLC2A1 SLC39A6 SLC7A5 SMAD2 SMAD3 SMAD4 SMAD5 SMAP1 SMARCA4 SMARCB1 SMC1A SMC3 SOCS1 SOCS2 SOCS3 SOD1 SOD2 SOS1 SOS2 SP1 SPANXB1 SPIB SPN SPOP SPP1 SPRED1 SPRY1 SPRY2 SPRY4 SREBF1 SRP54 SRSF2 SSX1 ST6GAL1 STAG2 STAT1 STAT2 STAT3 STAT4 STAT5B STAT6 STING1 STK11 STK11IP SYK SYT17 TAB1 TACSTD2 TANK TAP1 TAP2 TAPBP TAPBPL TBK1 TBL1XR1 TBP TBXAS1 TCF3 TCF7 TCF7L1 TECR TET2 TFDP1 TFE3 TFEB TFRC TGFB1 TGFB3 TGFBR1 TGFBR2 THBD THBS1 THEM4 THY1 TIAM1 TIE1 TIGIT TLR1 TLR10 TLR2 TLR4 TLR6 TLR9 TMEM140 TMEM163 TMPRSS2 TNC TNF TNFAIP3 TNFRSF10B TNFRSF12A TNFRSF13B TNFRSF13C TNFRSF14 TNFRSF1A TNFRSF1B TNFRSF25 TNFSF10 TNFSF12 TNFSF13 TNFSF13B TNFSF14 TNFSF8 TNKS TOLLIP TOX TP53 TPI1 TPM1 TPR TPTE TRAF1 TRAF2 TRAF3 TRAF6 TRAF7 TRAT1 TREM1 TREM2 TRIM21 TSC1 TSPAN7 TUBB TWF1 TXN2 TXNIP TYK2 TYMP TYMS U2AF1 UBA7 UBB UBC UBE2C ULBP2 UQCR10 UQCR11 UQCRQ UTY VCAM1 VCAN VEGFA VEGFB VEGFD VHL VSIR WDR76 WEE1 WIF1 WIPF1 WNT2 WNT2B WNT3 XCR1 XPA YTHDF2 ZAP70 ZBTB16 ZBTB20 ZC3H12A ZEB1 ZEB2

Column: mmc5.xlsx-A_IPF_AAS_vs_Healthy_AS-Gene_Name
Caption: Details of the donor characteristics including age, gender, and disease status are provided in **Table S4**  Table S4. related to Figures 2, 4, 5, and 7(A) Differentially expressed genes between IPF adjacent alveolar septae and healthy alveolar septae ROI. (B) Tissue donor demographics. (C) Gene sets used for gene set variation analysis
Genes (15): COL1A1 COL1A2 COL3A1 EDN1 GADD45B GBP1 GDF15 GNLY IFI27 NFKBIA NFKBIZ SFRP2 SOD2 TNFAIP3 ZAP70

Column: mmc5.xlsx-C_GSVA_gene_sets-GO_COLLAGEN_FIBRIL_ORGANIZATION
Genes (49): ACAN ADAMTS14 ADAMTS2 ADAMTS3 AEBP1 ANXA2 ATP7A CHADL COL11A1 COL11A2 COL12A1 COL14A1 COL1A1 COL1A2 COL2A1 COL3A1 COL5A1 COL5A2 COL5A3 COLGALT1 COMP CYP1B1 DDR2 DPT EMILIN1 FMOD FOXC1 GREM1 LOX LOXL2 LOXL3 LOXL4 LUM MMP11 NF1 P3H4 P4HA1 PLOD1 PLOD2 PLOD3 RB1 SCX SERPINF2 SERPINH1 SFRP2 TGFB2 TGFBR1 TNXB VIPAS39

Column: mmc5.xlsx-C_GSVA_gene_sets-GO_BONE_MORPHOGENESIS
Genes (110): ACP5 ALPL ANXA2 ANXA6 AXIN2 BMP4 BMP6 BMPR1B BMPR2 BPNT2 CARM1 CDX1 CER1 CHSY1 COCH COL12A1 COL13A1 COL14A1 COL1A1 COL20A1 COL21A1 COL27A1 COL2A1 COL6A1 COL6A2 COL6A3 COL7A1 COMP CSGALNACT1 CYP26B1 DCANP1 DHRS3 DLX5 FGF18 FGF4 FGFR2 FGFR3 FOXC1 FOXN3 FREM1 GLG1 GLI3 GNAS HAS2 HOXA11 IFITM5 IFT80 IHH INPPL1 INSIG1 INSIG2 LRP5 LRP6 LTF MATN1 MATN2 MATN3 MATN4 MBL2 MEF2C MEF2D MEGF8 MMP13 MMP14 MMP16 MSX1 MSX2 NAB1 NAB2 NEUROG1 NPPC OSR2 PAPPA2 PAX1 PEX7 PHOSPHO1 POC1A POR RAB23 RARA RARB RARG RIPPLY2 RUNX2 SCARA3 SCX SERPINH1 SFRP2 SFRP4 SHOX2 SKI SMPD3 SOX9 SP5 STC1 TBXT TEK TFAP2A TGFB1 TGFB3 TGFBR2 THBS3 TIFAB TRIP11 TRPV4 TWIST1 VIT VWA1 VWA2 ZMPSTE24

Column: mmc5.xlsx-C_GSVA_gene_sets-GO_CD4_RECEPTOR_BINDING
Genes (8): CD22 CD74 FYN IL16 LCK PLSCR1 PLSCR4 SPG21

Column: mmc5.xlsx-C_GSVA_gene_sets-GO_REGULATION_OF_ADAPTIVE_IMMUNE_RESPONSE
Genes (159): ADA ADCY7 AGER ALOX15 ANXA1 APLF ARG1 ATAD5 B2M BCL6 BTK C3 C4BPA C4BPB CCL19 CCR2 CD160 CD1A CD1B CD1C CD1D CD1E CD226 CD274 CD28 CD4 CD40 CD48 CD80 CEACAM1 CLC CLCF1 CLEC4G CR1 CYRIB DUSP10 DUSP22 EIF2AK4 EXOSC3 EXOSC6 FADD FCER1G FCER2 FCGR2B FOXJ1 FOXP3 FZD5 GATA3 HAVCR2 HFE HLA-A HLA-B HLA-C HLA-E HLA-F HLA-G HLX HMGB1 HPX HSPD1 IFNA2 IFNB1 IL10 IL12A IL12B IL12RB1 IL18 IL18R1 IL1B IL1R1 IL2 IL20RB IL23A IL23R IL27 IL27RA IL33 IL33R IL4 IL40 IL4R IL6 IL6R IL6ST IL7R IRF1 IRF7 JAK3 LILRB1 LOXL3 LTA MAD2L2 MALT1 MAP3K7 MEF2C MLH1 MSH2 MSH6 NDFIP1 NECTIN2 NFKBID NFKBIZ NLRP10 NLRP3 NSD2 P2RX7 PARP3 PAXIP1 PKN1 PPP3CB PRKCQ PRKCZ PTPN6 PTPRC PVR PYCARD RC3H1 RC3H2 RIF1 RIPK2 RIPK3 RSAD2 SAMSN1 SASH3 SHLD1 SHLD2 SHLD3 SIRT1 SKAP1 SLC11A1 SMAD7 SOCS5 STAT6 STX7 SUPT6H TBX21 TFRC TGFB1 THOC1 TNF TNFAIP3 TNFRSF13C TNFRSF14 TNFRSF1B TNFSF13 TNFSF13B TNFSF4 TP53BP1 TRAF2 TRAF6 TRIM27 TRPM4 UNG WAS XCL1 ZBTB1 ZBTB7B ZC3H12A ZP3

Column: mmc5.xlsx-C_GSVA_gene_sets-GO_ACUTE_INFLAMMATORY_RESPONSE
Genes (107): ACVR1 ADAM8 ADCYAP1 ADORA1 AHSG ANO6 APCS APOA2 APOL2 ASH1L ASS1 B4GALT1 BTK C2CD4A C2CD4B C3 CCR7 CD163 CD6 CEBPB CNR1 CREB3L3 CRP CTNNBIP1 CXCR2 DNASE1 DNASE1L3 EDNRB EIF2AK1 ELANE EPO F12 F2 F3 F8 FCER1G FCGR2B FFAR2 FFAR3 FN1 GATA3 GSTP1 HAMP HFE HLA-E HP HPR ICAM1 IL1A IL1B IL20RB IL22 IL31RA IL6 IL6R IL6ST INS ITIH4 KLKB1 LBP MBL2 MRGPRX1 MYLK3 NLRP3 NPFF NPY5R NUPR1 OGG1 OPRM1 ORM1 ORM2 OSM OSMR PARK7 PIK3CG PLSCR1 PPARG PRCP PTGER3 PTGES PTGS2 REG3A REG3G RHBDD3 S100A8 SAA1 SAA2 SAA4 SELENOS SERPINA1 SERPINA3 SERPINC1 SERPINF2 SIGIRR STAT3 TAC1 TFR2 TNF TNFRSF11A TNFSF11 TNFSF4 TREM1 TRPV1 UGT1A1 VCAM1 VNN1 ZP3

Column: mmc5.xlsx-C_GSVA_gene_sets-GO_RESPONSE_TO_INTERLEUKIN_6
Genes (38): C1QTNF4 CBL CEBPA CHI3L1 CITED1 CRIPTO CTR9 FER FGF23 FGG FOXA2 GFI1 HAMP ICAM1 IL6 IL6R IL6ST JAK1 JAK2 NFKB1 PCK1 PHB1 PID1 PPARGC1A PTGIS PTPN11 PTPN2 PTPRT RELA SBNO2 SELPLG SMAD4 SOCS3 SPI1 ST18 ST3GAL6 STAT1 STAT3

Column: mmc5.xlsx-C_GSVA_gene_sets-HALLMARK_TNFA_SIGNALING_VIA_NFKB
Genes (199): ABCA1 ACKR3 AREG ATF3 ATP2B1 B4GALT1 B4GALT5 BCL2A1 BCL3 BCL6 BHLHE40 BIRC2 BIRC3 BMP2 BTG1 BTG2 BTG3 CCL2 CCL20 CCL4 CCL5 CCN1 CCND1 CCNL1 CCRL2 CD44 CD69 CD80 CD83 CDKN1A CEBPB CEBPD CFLAR CLCF1 CSF1 CSF2 CXCL1 CXCL10 CXCL11 CXCL2 CXCL3 CXCL6 DENND5A DNAJB4 DRAM1 DUSP1 DUSP2 DUSP4 DUSP5 EDN1 EFNA1 EGR1 EGR2 EGR3 EHD1 EIF1 ETS2 F2RL1 F3 FJX1 FOS FOSB FOSL1 FOSL2 FUT4 G0S2 GADD45A GADD45B GCH1 GEM GFPT2 GPR183 HBEGF HES1 ICAM1 ICOSLG ID2 IER2 IER3 IER5 IFIH1 IFIT2 IFNGR2 IL12B IL15RA IL18 IL1A IL1B IL23A IL6 IL6ST IL7R INHBA IRF1 IRS2 JAG1 JUN JUNB KDM6B KLF10 KLF2 KLF4 KLF6 KLF9 KYNU LAMB3 LDLR LIF LITAF MAFF MAP2K3 MAP3K8 MARCKS MCL1 MSC MXD1 MYC NAMPT NFAT5 NFE2L2 NFIL3 NFKB1 NFKB2 NFKBIA NFKBIE NINJ1 NR4A1 NR4A2 NR4A3 OLR1 PANX1 PDE4B PDLIM5 PFKFB3 PHLDA1 PHLDA2 PLAU PLAUR PLEK PLK2 PLPP3 PMEPA1 PNRC1 PPP1R15A PTGER4 PTGS2 PTPRE PTX3 RCAN1 REL RELA RELB RHOB RIGI RIPK2 RNF19B SAT1 SDC4 SERPINB2 SERPINB8 SERPINE1 SGK1 SIK1 SLC16A6 SLC2A3 SLC2A6 SMAD3 SNN SOCS3 SOD2 SPHK1 SPSB1 SQSTM1 STAT5A TANK TAP1 TGIF1 TIPARP TLR2 TNC TNF TNFAIP2 TNFAIP3 TNFAIP6 TNFAIP8 TNFRSF9 TNFSF9 TNIP1 TNIP2 TRAF1 TRIB1 TRIP10 TSC22D1 TUBB2A VEGFA YRDC ZBTB10 ZC3H12A ZFP36

Column: mmc5.xlsx-C_GSVA_gene_sets-HALLMARK_GLYCOLYSIS
Genes (198): ABCB6 ADORA2B AGL AGRN AK3 AK4 AKR1A1 ALDH7A1 ALDH9A1 ALDOA ALDOB ALG1 ANG ANGPTL4 ANKZF1 ARPP19 ARTN AURKA B3GALT6 B3GAT1 B3GAT3 B3GNT3 B4GALT1 B4GALT2 B4GALT4 B4GALT7 BIK BPNT1 CACNA1H CAPN5 CASP6 CD44 CDK1 CENPA CHPF CHPF2 CHST1 CHST12 CHST2 CHST4 CHST6 CITED2 CLDN3 CLDN9 CLN6 COG2 COL5A1 COPB2 CTH CXCR4 CYB5A DCN DDIT4 DEPDC1 DLD DPYSL4 DSC2 ECD EFNA3 EGFR EGLN3 ELF3 ENO1 ENO2 ERO1A EXT1 EXT2 FAM162A FBP2 FKBP4 FUT8 G6PD GAL3ST1 GALE GALK1 GALK2 GAPDHS GCLC GFPT1 GFUS GLCE GLRX GMPPA GMPPB GNE GNPDA1 GOT1 GOT2 GPC1 GPC3 GPC4 GPR87 GUSB GYS1 GYS2 HAX1 HDLBP HK2 HMMR HOMER1 HS2ST1 HS6ST2 HSPA5 IDH1 IDUA IER3 IGFBP3 IL13RA1 IRS2 ISG20 KDELR3 KIF20A KIF2A LCT LDHA LDHC LHPP LHX9 MDH1 MDH2 ME1 ME2 MED24 MERTK MET MIF MIOX MPI MXI1 NANP NASP NDST3 NDUFV3 NSDHL NT5E P4HA1 P4HA2 PAM PAXIP1 PC PDK3 PFKFB1 PFKP PGAM1 PGAM2 PGK1 PGM2 PHKA2 PKM PKP2 PLOD1 PLOD2 PMM2 POLR3K PPFIA4 PPIA PPP2CB PRPS1 PSMC4 PYGB PYGL QSOX1 RARS1 RBCK1 RPE RRAGD SAP30 SDC1 SDC2 SDC3 SDHC SLC16A3 SLC25A10 SLC25A13 SLC35A3 SLC37A4 SOD1 SOX9 SPAG4 SRD5A3 STC1 STC2 STMN1 TALDO1 TFF3 TGFA TGFBI TKTL1 TPBG TPI1 TPST1 TXN UGP2 VCAN VEGFA VLDLR XYLT2 ZNF292

Column: mmc5.xlsx-C_GSVA_gene_sets-HALLMARK_WNT_BETA_CATENIN_SIGNALING
Genes (42): ADAM17 AXIN1 AXIN2 CCND2 CSNK1E CTNNB1 CUL1 DKK1 DKK4 DLL1 DVL2 FRAT1 FZD1 FZD8 GNAI1 HDAC11 HDAC2 HDAC5 HEY1 HEY2 JAG1 JAG2 KAT2A LEF1 MAML1 MYC NCOR2 NCSTN NKD1 NOTCH1 NOTCH4 NUMB PPARD PSEN2 PTCH1 RBPJ SKP2 TCF7 TP53 WNT1 WNT5B WNT6

Column: mmc5.xlsx-C_GSVA_gene_sets-HALLMARK_INTERFERON_ALPHA_RESPONSE
Genes (96): ADAR B2M BATF2 BST2 C1S CASP1 CASP8 CCRL2 CD47 CD74 CMPK2 CMTR1 CNP CSF1 CXCL10 CXCL11 DDX60 DHX58 EIF2AK2 ELF1 EPSTI1 GBP2 GBP4 GMPR HELZ2 HERC6 HLA-C IFI27 IFI30 IFI35 IFI44 IFI44L IFIH1 IFIT2 IFIT3 IFITM1 IFITM2 IFITM3 IL15 IL4R IL7 IRF1 IRF2 IRF7 IRF9 ISG15 ISG20 LAMP3 LAP3 LGALS3BP LPAR6 LY6E MOV10 MVB12A MX1 NCOA7 NMI NUB1 OASL OGFR PARP12 PARP14 PARP9 PLSCR1 PNPT1 PROCR PSMA3 PSMB8 PSMB9 PSME1 PSME2 RIPK2 RNF31 RSAD2 RTP4 SAMD9 SAMD9L SELL SLC25A28 SP110 STAT2 TAP1 TDRD7 TENT5A TMEM140 TRAFD1 TRIM14 TRIM21 TRIM25 TRIM26 TRIM5 TXNIP UBA7 UBE2L6 USP18 WARS1

Column: mmc5.xlsx-C_GSVA_gene_sets-TGF_Beta_gene_set
Genes (6): ACTA2 CCN2 CDH2 COL1A1 COL3A1 IL11

Column: mmc2.csv--Unnamed_0
Caption: a histopathologist. Following this review, six ROIs were excluded, so 60 ROIs were analyzed (**Table S1**)  Table S1. Normalized digital spatial profiling data, related to Figures 2–7Normalized gene expression data for individual regions of interest using the NanoString GeoMx CTA panel. Any probes that could not be detected in at least 5% of ROIs were filtered, leaving 1,086 genes from the original 1,811. Raw counts were then normalized by Q3 normalization. 60 regions of interest; control alveolar septae (n=12), IPF distant alveolar septae (n=10), IPF adjacent alveolar septae (n=10), IPF fibroblastic foci (n=10), IPF immune infiltrates (n=6), IPF blood vessels (n=6), and control blood vessels (n=6)
Genes (1071): A2M ABCF1 ABL1 ACSF3 ACTA2 ACTB ACTR3B ACVR2A ACY1 ADA ADAM12 ADGRE5 ADM AKAP1 AKT1 AKT2 AKT3 ALCAM ALDOA AMH ANKRD28 ANP32B ANXA1 APC APH1B API5 APOC2 APOL6 APP AREG ARID1A ARID1B ARID2 ARMH3 ARNT ARNT2 ASL ASNS ASXL1 ATF1 ATF2 ATF3 ATG12 ATG16L1 ATG5 ATG7 ATM ATOX1 ATP2A2 ATP5F1D ATP5ME ATR ATRX AXIN1 AXIN2 AXL B2M BAD BAGE BAIAP3 BAP1 BATF BATF3 BAX BBS1 BCAT1 BCL2 BCL2A1 BCL2L1 BCL6 BCOR BID BIRC3 BLK BLNK BLVRA BMI1 BMP2 BMP4 BMP5 BNIP3 BNIP3L BRD2 BRD3 BRD4 BRD7 BST2 BTK BTLA C1QA C1QB C1QBP C1R C1S C2 C3 C4B C4BPA C7 CACNA1C CACNA1D CACNA2D1 CACNA2D2 CACNG4 CAPN2 CARD11 CASP1 CASP10 CASP3 CASP7 CASP8 CBL CCL13 CCL15 CCL18 CCL19 CCL2 CCL21 CCL4 CCL5 CCNA2 CCND1 CCND2 CCND3 CCR1 CCR4 CCR5 CCR6 CCR7 CD14 CD163 CD164 CD19 CD2 CD200 CD209 CD22 CD24 CD247 CD27 CD276 CD300A CD34 CD36 CD37 CD38 CD3D CD3E CD4 CD40 CD44 CD46 CD47 CD48 CD5 CD53 CD55 CD58 CD59 CD6 CD63 CD68 CD69 CD7 CD70 CD74 CD79A CD79B CD80 CD81 CD83 CD84 CD86 CD9 CD96 CD99 CDC25B CDH1 CDH5 CDK2 CDK6 CDKN1A CDKN1B CDKN1C CEACAM6 CEBPA CEBPB CFB CFD CFI CGAS CHIT1 CHUK CIC CKLF CLEC14A CLEC4A CLEC7A CLU CMKLR1 CMTM4 CMTM6 CNOT2 COL1A1 COL1A2 COL3A1 COL4A3 COL5A1 COL5A2 COL6A3 COL6A6 COLEC12 COMP COX4I1 COX5B COX6A1 COX6B1 CPA3 CPSF7 CR1 CR2 CRABP2 CREB1 CREB3L1 CREB5 CREBBP CSF1 CSF1R CSF2RB CSF3R CST2 CTLA4 CTNNB1 CTSH CTSL CTSS CTSW CUL1 CX3CL1 CXADR CXCL1 CXCL10 CXCL11 CXCL12 CXCL13 CXCL14 CXCL16 CXCL2 CXCL9 CXCR4 CXCR5 CXXC5 CYBB CYFIP2 CYLD DAB2 DAXX DDB2 DDIT3 DDIT4 DEPTOR DGLUCY DIPK2B DLL4 DMBT1 DNAJC14 DNMT1 DNMT3A DOCK9 DPP4 DSP DST DTX3 DTX3L DTX4 DUOX1 DUSP1 DUSP10 DUSP2 DUSP5 DUSP6 DUSP8 E2F3 E2F4 ECSIT EDN1 EFNA1 EGFR EGR1 EGR2 EIF2AK2 EIF2B4 EIF4EBP1 EIF5AL1 ELMO1 ELOB ENDOG ENG ENO1 ENTPD1 EP300 EPCAM EPM2AIP1 ERBB2 ERCC2 ERCC3 ERG ERO1A ETS1 ETS2 ETV1 EWSR1 EZH2 F13A1 FADD FANCA FANCF FANCG FANCL FAP FAS FBP1 FBXW7 FCER1G FCER2 FCGR1A FCGRT FCN1 FCRL2 FGF11 FGFR1 FGFR2 FH FLNA FLNB FLNC FLT1 FLT3LG FN1 FOS FPR3 FSTL3 FUBP1 FUT8 FYN FZD1 FZD4 FZD6 FZD7 G6PD GABPA GADD45A GADD45B GAS1 GATA2 GATA3 GBP1 GBP2 GBP4 GDF15 GIMAP4 GIMAP6 GLI3 GLS GLUD1 GMIP GNA11 GNAQ GNAS GNG12 GNLY GOT2 GPI GPSM3 GPT GPX1 GPX4 GRB2 GSK3B GTF3C1 GZMA GZMK H3-3A H3-5 H3C10 H3C2 H3C8 HAVCR2 HCK HDAC1 HDAC10 HDAC2 HDAC3 HDAC4 HDAC5 HELLS HES1 HEY1 HGF HHEX HHIP HIF1A HK1 HK2 HLA-A HLA-B HLA-C HLA-DMA HLA-DMB HLA-DOA HLA-DOB HLA-DPA1 HLA-DPB1 HLA-DQA1 HLA-DQA2 HLA-DQB1 HLA-DRA HLA-DRB3 HLA-DRB4 HLA-DRB5 HLA-E HLA-F HLA-G HMGA1 HMGB1 HPGD HSP90B1 HSPA1A HSPA6 HSPB1 ICAM1 ICAM2 ICAM3 ICAM4 ICOS ICOSLG ID1 ID2 IDH1 IDH2 IDO1 IER3 IFI16 IFI27 IFI35 IFI6 IFIH1 IFIT3 IFITM1 IFITM2 IFNA1 IFNA2 IFNAR1 IFNAR2 IFNGR1 IFNGR2 IFNL2 IGF1R IGF2R IGFBP3 IGLL1 IKBKB IKBKE IKBKG IL10RA IL11RA IL12RB1 IL13RA1 IL15RA IL16 IL17RA IL18 IL18R1 IL18RAP IL1R1 IL20RA IL21R IL2RA IL2RB IL2RG IL32 IL33 IL33R IL3RA IL4R IL6 IL6R IL6ST IL7R ILF3 INHBB INPP5D IRAK1 IRAK2 IRAK3 IRAK4 IRF1 IRF2 IRF3 IRF4 IRF7 IRF8 IRF9 ISG15 ITCH ITGA1 ITGA2 ITGA3 ITGA4 ITGA5 ITGA8 ITGAL ITGAM ITGAV ITGAX ITGB1 ITGB2 ITGB4 ITGB6 ITGB7 ITK ITPK1 JADE1 JAK1 JAK2 JAK3 JAM3 JAML JUN JUNB JUP KAT2B KDM5C KDR KLF4 KLRG1 KLRK1 KMT2C KMT2D KRAS KRT10 KRT14 KRT17 KRT18 KRT19 KRT5 KRT7 LAIR1 LAIR2 LAMA3 LAMA5 LAMB3 LAMC2 LAMP1 LAMP3 LAT LCK LCP1 LDHB LEF1 LFNG LGALS3 LGALS9 LIF LILRA4 LILRB1 LILRB2 LILRB3 LILRB4 LOXL2 LRP1 LTB LTBP1 LTBR LTF LY6E LY86 LY9 LY96 LYN LYZ MAF MAGEA12 MAGEA4 MAML2 MAP2K1 MAP2K2 MAP2K4 MAP3K1 MAP3K12 MAP3K13 MAP3K14 MAP3K20 MAP3K5 MAP3K7 MAP3K8 MAP4K2 MAPK1 MAPK10 MAPK14 MAPK3 MAPK8 MAPK9 MAPKAPK2 MARCO MAVS MBNL1 MCAM MCL1 MCM5 MCM7 MDC1 MDM2 MDM4 ME2 MECOM MED12 MET MFGE8 MFNG MIA MIB1 MICA MIF MLH1 MLPH MME MMP7 MMP9 MMRN2 MNAT1 MR1 MRC1 MRE11 MRM2 MRPL19 MS4A1 MS4A6A MSH2 MSH6 MSR1 MSRB2 MST1R MTF1 MTF2 MTOR MUC1 MUC4 MX1 MXI1 MYC MYCT1 MYD88 NANOG NASP NAT1 NBN NCF4 NCOR1 NCOR2 NDUFA1 NDUFA11 NDUFA12 NDUFA13 NDUFA2 NDUFA3 NDUFA6 NDUFA7 NDUFB1 NDUFB10 NDUFB11 NDUFB4 NDUFB7 NDUFB8 NDUFS7 NDUFS8 NECTIN1 NECTIN2 NEIL1 NF1 NF2 NFAM1 NFATC1 NFATC2 NFATC3 NFE2L2 NFIL3 NFKB1 NFKB2 NFKBIA NFKBIE NFKBIZ NKG7 NKX2-1 NLRC5 NOD1 NOTCH1 NOTCH2 NOTCH3 NPM1 NR3C1 NR4A1 NRAS NRDE2 NRP1 NSD1 NSD2 NSD3 NUMBL NUP107 OAS1 OAS2 OAS3 OAT OAZ1 OLFML2B OPN3 OSM P2RY13 P4HA1 P4HA2 PARP12 PARP4 PARP9 PAX5 PBRM1 PBX1 PCK2 PCNA PDCD1 PDGFA PDGFB PDGFRA PDGFRB PDK1 PEBP1 PECAM1 PFKFB3 PGM2 PGPEP1 PIK3CB PIK3CD PIK3CG PIK3R1 PIK3R2 PIK3R5 PIM1 PKM PLA2G4C PLA2G4F PLA2G6 PLAT PLAU PLCG2 PLOD2 PML POLD4 POLR2A POLR2D POLR2H POU2AF1 POU2F2 PPL PPP2CB PPP2R1A PPP3CA PPP3CB PPP3CC PPP3R1 PRDM1 PRDX5 PRF1 PRKACA PRKACB PRKAR1B PRKAR2A PRKCB PRKCD PRKDC PSEN1 PSMB10 PSMB2 PSMB5 PSMB7 PSMB8 PSMB9 PSMC4 PSMD7 PTCRA PTEN PTGER4 PTGS2 PTPN11 PTPN5 PTPRC PTTG1 PTTG2 PUM1 PURA PVRIG PYCARD RAB7A RAC1 RAC2 RAC3 RAD21 RAD50 RAD51C RAD52 RAF1 RANBP2 RASA4 RASGRF1 RASGRP1 RASGRP2 RB1 RBL2 RBP4 RBX1 REL RELA RELB REPS1 RET RFC3 RFC4 RGMB RHOA RHOB RICTOR RIGI RIMKLB RIPK1 RIPK2 RIPK3 RNLS ROBO4 ROCK1 ROPN1 RORA RORC RPL23 RPL7A RPLP0 RPS27A RPS6 RPS6KA5 RPS6KB1 RPTOR RRAD RRAS2 RRM2 RSAD2 RUNX1 RUNX1T1 RUNX3 RYBP S100A8 S100A9 S100B SAA1 SAMD9 SAMSN1 SBNO2 SDHA SELE SELENOK SELL SELP SELPLG SERINC1 SERINC3 SERINC5 SERPINA1 SERPING1 SERPINH1 SETBP1 SETD2 SF3A1 SF3B1 SFN SFRP2 SFRP4 SFXN1 SGK1 SH2B2 SH2D1A SHC1 SHC2 SIGIRR SIGLEC1 SIN3A SIRPA SIRPB2 SIRT4 SKP1 SKP2 SLAMF1 SLAMF6 SLAMF7 SLC11A1 SLC16A1 SLC16A2 SLC1A5 SLC25A1 SLC2A1 SLC39A6 SLC7A5 SMAD2 SMAD3 SMAD4 SMAD5 SMAP1 SMARCA4 SMARCB1 SMC1A SMC3 SOCS1 SOCS2 SOCS3 SOD1 SOD2 SOS1 SOS2 SP1 SPANXB1 SPIB SPN SPOP SPP1 SPRED1 SPRY1 SPRY2 SPRY4 SREBF1 SRP54 SRSF2 SSX1 ST6GAL1 STAG2 STAT1 STAT2 STAT3 STAT4 STAT5B STAT6 STING1 STK11 STK11IP SYK SYT17 TAB1 TACSTD2 TANK TAP1 TAP2 TAPBP TAPBPL TBC1D10B TBK1 TBL1XR1 TBP TBXAS1 TCF3 TCF7 TCF7L1 TECR TET2 TFDP1 TFE3 TFEB TFRC TGFB1 TGFB3 TGFBR1 TGFBR2 THBD THBS1 THEM4 THY1 TIAM1 TIE1 TIGIT TLK2 TLR1 TLR10 TLR2 TLR4 TLR6 TLR9 TMEM140 TMEM163 TMPRSS2 TMUB2 TNC TNF TNFAIP3 TNFRSF10B TNFRSF12A TNFRSF13B TNFRSF13C TNFRSF14 TNFRSF1A TNFRSF1B TNFRSF25 TNFSF10 TNFSF12 TNFSF13 TNFSF13B TNFSF14 TNFSF8 TNKS TOLLIP TOX TP53 TPI1 TPM1 TPM4 TPR TPTE TRAF1 TRAF2 TRAF3 TRAF6 TRAF7 TRAT1 TREM1 TREM2 TRIM21 TSC1 TSPAN7 TUBB TWF1 TXN2 TXNIP TYK2 TYMP TYMS U2AF1 UBA7 UBB UBC UBE2C ULBP2 UQCR10 UQCR11 UQCRQ UTY VCAM1 VCAN VEGFA VEGFB VEGFD VHL VSIR WDR76 WEE1 WIF1 WIPF1 WNT2 WNT2B WNT3 XCR1 XPA YTHDF2 ZAP70 ZBTB16 ZBTB20 ZC3H12A ZEB1 ZEB2
